Paper: PMC4635661
Source: Rummagene, which extracts columns of genes from supplementary tables. Genes are given as human symbols even where the study used another organism, and not in the table's order.

Column: v1.xml-Table_5-Unnamed_1
Genes (5): DRD2, DBH, COMT, NCAM1, TTC12
